Paper: PMC6448596
Source: Rummagene, which extracts columns of genes from supplementary tables. Genes are given as human symbols even where the study used another organism, and not in the table's order.

Column: NIHMS1523854-supplement-2.xlsx-Sheet1-Unnamed_7
Caption: against WDR5 (D9E1I; Cell Signaling Technology), we tracked 158 high-confidence binding sites for WDR5 (**Table S3**)
Genes (186): AASDH, ACAP2, ACAT2, ACSBG2, ACTN4, ADI1, AKIRIN2, ANKRD26, ANKRD60, ANP32B, ARK2N, ARMC6, ASH2L, ATL3, ATP5F1E, BCL2L1, BNIP3, C19orf81, CABLES1, CCDC126, CCDC88C, CCT4, CCT7, CDC34, CDC7, CPTP, CRTC1, CSNK1D, CSNK1E, CTH, CXorf38, DAGLB, DARS2, DAZAP1, DDX31, DDX3X, DEPDC5, DNAJA3, DPY30, E2F3, EEF1G, EEF2, EIF3B, EIF3D, EIF4A2, EIF4G1, EIF4G3, ENO1, EXD1, EXOC8, FAF1, FAM222B, FMC1, G3BP2, GCDH, GET1, GGACT, GLO1, GPR180, GRK2, GTF3A, HMGN1, HNRNPR, HSF2BP, INAFM2, IQCH, JMJD4, KLF9, MRPL48, MTA2, NACA, NADK, NCOR2, NELFCD, NPL, NUP155, PCMTD2, PHF12, PISD, PLCD1, PLXNA1, POLA2, POLR1D, POLR2A, POU2F1, PPP2R2A, PPP6R1, PREB, PRKCE, PRRC2B, PUM1, PYGL, RAB14, RAB35, RACK1, RAD51D, RALGAPB, RBM17, RBM39, REEP4, RFC1, RNF130, RNPS1, RPL10A, RPL11, RPL12, RPL13, RPL15, RPL17, RPL23, RPL24, RPL26, RPL27, RPL29, RPL3, RPL31, RPL32, RPL34, RPL35, RPL35A, RPL36, RPL37, RPL37A, RPL38, RPL39, RPL41, RPL5, RPL6, RPL7, RPL7L1, RPL8, RPL9, RPS10, RPS14, RPS15, RPS15A, RPS2, RPS24, RPS3, RPS3A, RPS4X, RPS4Y1, RPS6, RPS7, RPS8, RUBCN, SAYSD1, SEC31A, SELENOI, SERBP1, SETD5, SF3B3, SF3B6, SLC25A10, SLC25A35, SLC33A2, SMARCA4, SMIM11, SNRPB, SPHK2, SQSTM1, SSBP4, STK32C, STMP1, TASOR, TBX20, TGS1, TMEM141, TMEM53, TXN, UBAC2, UBE2I, UQCC3, USP21, USP39, UTP11, VASP, XRCC2, YWHAB, YWHAE, YWHAZ, ZCCHC7, ZNF621, ZNF687, ZNF692, ZNF768
